Paper: PMC8569982
Source: Rummagene, which extracts columns of genes from supplementary tables. Genes are given as human symbols even where the study used another organism, and not in the table's order.

Column: 41065_2021_205_MOESM1_ESM.xlsx-mono_THP1_a2b_tpm1-gene
Caption: Following a well-established method [**1**]  Additional file 1
Genes (2192): A3GALT2 AACS AASDHPPT ABAT ABCA1 ABCB7 ABCC4 ABCG1 ABHD12 ABHD13 ABHD17B ABLIM1 ABT1 ABTB3 ACADL ACADSB ACAP3 ACAT2 ACER2 ACO1 ACOT11 ACOT7 ACP1 ACP4 ACP7 ACSL5 ACSM1 ACSM3 ACTL6A ACTMAP ACTN4 ACTR3 ACTR3B ACTR5 ACTR6 ACTRT3 ADAM12 ADCK5 ADD3 ADGRB2 ADGRV1 ADI1 ADM5 ADPRS ADRB1 ADRB2 ADSS2 AEBP2 AEN AGAP4 AGAP6 AGBL3 AGFG1 AGK AGMAT AGO1 AGO3 AGO4 AGPAT4 AGPS AGR3 AGRN AGTPBP1 AGTRAP AHDC1 AIRIM AK2 AK5 AKAP13 AKAP3 AKIRIN1 AKR7A2 AKR7A3 AKR7L AKT1S1 AKT2 ALCAM ALDH16A1 ALDH18A1 ALDH1A1 ALDH4A1 ALDH5A1 ALKAL2 ALKBH8 ALPL AMOT ANGEL2 ANGPTL7 ANKH ANKMY2 ANKRD36B ANKRD50 ANKRD65 ANKS1B ANTXR2 ANXA1 ANXA10 ANXA2 AP2A1 AP2S1 APAF1 APBA1 APBB2 API5 APLP1 APOC1 APOE APOOL APP APPL2 AQR ARAP2 ARB2A ARGLU1 ARHGAP10 ARHGAP15 ARHGAP33 ARHGAP35 ARHGDIB ARHGEF1 ARHGEF10L ARHGEF16 ARHGEF19 ARHGEF26 ARHGEF4 ARHGEF9 ARL1 ARL13B ARL15 ARL4A ARL5B ARL8B ARPP19 ASAP3 ASCC3 ASPH ATAD3C ATE1 ATF2 ATF5 ATF7IP ATG4A ATOSA ATOX1 ATP11B ATP11C ATP13A4 ATP5F1C ATP5F1E ATP5MC3 ATP5PF ATP5PO ATP6V1H ATP8A1 ATPAF1 ATRX ATXN7 AUNIP AURKAIP1 AVEN AVL9 AXL AZIN2 B3GALT6 B3GAT1 B3GNT8 B4GALT4 B9D2 BACH1 BARD1 BATF3 BAX BBC3 BBIP1 BBX BCAM BCAS1 BCAT2 BCCIP BCKDHA BCKDHB BCL2L1 BCL2L12 BCL3 BEST3 BET1 BET1L BFSP2 BICC1 BICRA BIVM BIVM-ERCC5 BLOC1S3 BLOC1S5 BLTP3B BLVRB BMP2K BMP6 BMP8A BMS1 BNIP3 BOD1L1 BOLA2 BPNT2 BRAF BRD1 BRSK1 BRWD1 BRWD3 BSDC1 BTBD1 BTG3 BUB3 BZW2 C10orf88 C11orf42 C11orf71 C12orf75 C15orf40 C17orf75 C19orf47 C19orf73 C1D C1QA C1QB C1QC C1QTNF1 C1QTNF12 C1orf122 C1orf159 C1orf174 C1orf185 C1orf216 C1orf74 C21orf140 C21orf91 C2CD2 C3orf38 C3orf49 C4orf36 C5AR1 C5AR2 C8orf33 C9orf85 CA11 CABP5 CACNA1C CACNG6 CADM4 CALCA CALCB CALM3 CAMK2N1 CAMSAP1 CAMTA1 CANT1 CAPN14 CAPZB CARD16 CARD8 CARD9 CASP1 CASP4 CASP5 CASP6 CASP7 CASP9 CASS4 CASZ1 CATSPERG CAV3 CAVIN3 CBLB CBR1 CBR3 CBX2 CBX8 CCDC102B CCDC106 CCDC186 CCDC61 CCDC66 CCDC74B CCDC9 CCDC93 CCDC97 CCER2 CCHCR1 CCKBR CCL20 CCM2L CCN3 CCNC CCND2 CCNG1 CCNH CCNL2 CCNP CCNY CCSER1 CCSER2 CCT6B CCT8 CD164L2 CD22 CD28 CD33 CD34 CD36 CD37 CD79A CD8B2 CD93 CDA CDC42 CDC42EP5 CDCA7L CDCA8 CDK5RAP2 CDK6 CDK8 CDKAL1 CDKN2A CDKN2B CDKN2C CDSN CEACAM21 CEACAM3 CEACAM4 CEACAM5 CEACAM8 CEBPA CELA2A CELA2B CELA3B CELF2 CEMIP2 CEP104 CEP170 CEP85L CERS6 CETN2 CETN3 CFAP20DC CFAP298 CFAP298-TCP10L CFAP58 CGB1 CGB3 CGB5 CGB7 CGB8 CGGBP1 CHAC2 CHAF1B CHCHD7 CHD1 CHD9 CHM CHMP2B CHMP4C CHPF CHST11 CHST15 CIC CIMAP1A CIMAP2 CIP2A CIROZ CIT CKAP4 CKM CLASP1 CLASRP CLC CLCN6 CLCNKA CLDN11 CLDN2 CLEC11A CLEC5A CLIP4 CLPTM1 CLSPN CMKLR1 CMPK1 CMSS1 CNFN CNGA4 CNOT2 CNOT3 CNOT8 CNR2 COBLL1 COG6 COL16A1 COL17A1 COL19A1 COL5A1 COL8A2 COLEC11 COQ8B COX6B1 COX6B2 CPA3 CPED1 CPLANE2 CPPED1 CPT1C CPTP CPXM2 CR1 CR2 CRACR2A CRBN CREB3L2 CREM CRIM1 CROT CRTAC1 CRY1 CRYBG3 CRYZL1 CSF3R CSMD2 CSNK1A1L CSRP3 CTNNBL1 CTRC CTSC CTSZ CTU1 CUEDC1 CUZD1 CWC27 CWF19L2 CYB5R2 CYFIP2 CYP2A6 CYP2A7 CYP2R1 CYP2S1 CYREN CYRIA CYTH2 CYTL1 DACT3 DBF4 DBP DCAF16 DCHS2 DCLRE1A DCPS DCT DCUN1D4 DDI2 DDOST DDR1 DDX1 DDX60 DECR1 DEDD2 DEFA1 DEFA1B DEK DENND11 DERA DFFB DGAT1 DHCR24 DHDH DHFR2 DHRS3 DHRS7 DHX32 DHX34 DHX35 DHX36 DIAPH2 DICER1 DIPK2A DLGAP3 DLL3 DMAC1 DMAC2 DMKN DMPK DMTF1 DMWD DNAAF10 DNAAF3 DNAH11 DNAJC10 DNAJC11 DNAJC16 DNAJC19 DNAJC24 DNALI1 DNLZ DOCK2 DOCK3 DOCK4 DONSON DOP1A DOP1B DPP4 DPY19L1 DRAM1 DRD5 DSE DTL DUSP15 DVL1 DYNLL2 DYRK1A DYRK1B DYRK4 DYSF DZIP3 E2F2 E2F3 E2F8 EBAG9 ECE1 ECH1 ECT2 EDAR EDARADD EDEM1 EDRF1 EEF1B2 EEF1E1 EFCAB14 EFHC2 EFHD2 EFL1 EGF EGLN2 EHD2 EID2 EID2B EIF1B EIF2S3B EIF3F EIF3K EIF4G3 EIPR1 ELAPOR2 ELOVL6 ELP4 EMB EMC1 EMC10 EMC7 EML2 EMP1 EMP3 ENGASE ENKUR ENPP2 ENTPD6 ENTR1 ENY2 EPB41 EPB41L3 EPCIP EPHA10 EPHA2 EPHB1 EPHB2 EPHB6 EPN1 EPS8 EPS8L1 ERCC1 ERCC2 ERCC5 ERF ERFL ERG ERI2 ERICH1 ERICH4 ERO1B ERP27 ESPN ESR2 ETFB ETHE1 ETS2 ETV2 ETV6 EVA1B EVA1C EXOC2 EXOC4 EXOSC10 EXOSC5 EXT1 F13A1 F5 FAABTP FAAH FAAP20 FAF1 FAM114A2 FAM135A FAM13A FAM151A FAM156B FAM168B FAM174A FAM204A FAM209A FAM209B FAM217B FAM229A FAM234B FAM24B FAM3D FAM43B FAN1 FANK1 FAP FARP1 FARS2 FASTKD2 FASTKD3 FAXDC2 FBL FBN2 FBXL17 FBXL4 FBXL6 FBXO17 FBXO2 FBXO21 FBXO25 FBXO38 FBXO42 FBXO44 FBXO46 FBXO6 FBXO8 FBXW8 FCAR FCGRT FCN1 FCN2 FCN3 FERRY3 FEZ2 FFAR2 FFAR3 FGF21 FGF3 FGGY FGR FHIP1B FHIP2A FHIT FHL2 FHL3 FICD FILIP1L FIRRM FIZ1 FKBP7 FKRP FLI1 FLT3LG FLVCR1 FMR1 FNDC5 FNDC9 FOCAD FOSB FOXA3 FOXC1 FOXD2 FOXD4L1 FOXP1 FRG1 FRMD6 FRMPD3 FSD2 FTL FUNDC1 FUT1 FUT2 FUZ FXR1 FXYD5 FZD4 G0S2 G3BP1 GABBR1 GABPA GALNT10 GALNT14 GALNT3 GALNT7 GALNT8 GALNTL6 GAR1 GARIN4 GARIN5A GARIN5B GART GASK1B GATA3 GBE1 GBGT1 GBP1 GBP2 GBP3 GBP7 GCA GCC2 GCFC2 GCNT2 GCNT7 GEMIN5 GEMIN7 GEMIN8 GEN1 GET1 GFM1 GFY GGACT GGH GHITM GJA4 GJA9 GJB3 GJB4 GJB5 GJD4 GLIPR1 GLRX3 GLRX5 GLT1D1 GMDS GMEB1 GMFG GMPS GNA13 GNAS GNB4 GNG2 GNG8 GNL2 GNPDA2 GNPTAB GOLGA8Q GOLIM4 GP6 GPATCH1 GPLD1 GPR137B GPR153 GPR180 GPR3 GPR32 GPR42 GPRC5A GPSM1 GRAMD1B GRAP GRB10 GRHL3 GRIK1 GRIK5 GRWD1 GSK3A GSTO1 GSTO2 GTF2B GTF2H2C GTF2H4 GTF2IRD2B GTPBP10 GUCY1A1 GUCY1B1 GUF1 GYG1 GYPC GYS1 GZF1 H2AJ H2BC12 H2BC15 H4C11 HACD4 HAMP HAPLN3 HAUS5 HAVCR1 HAVCR2 HBG2 HCRTR1 HCST HDAC2 HDAC9 HDDC2 HDGFL3 HEATR1 HEBP1 HEMK2 HERC2 HES2 HES3 HES4 HEY1 HGF HIF1A HIF3A HINT3 HLA-A HLA-B HLA-C HLA-F HLA-G HLCS HLTF HM13 HMGB4 HMGN1 HMGXB4 HMMR HMOX1 HMSD HNRNPL HNRNPUL1 HOMER2 HOXD10 HOXD11 HP1BP3 HPCA HPGD HPS1 HPS3 HRH3 HS1BP3 HS6ST1 HSD11B1 HSD17B14 HSF1 HSPA13 HSPB6 HSPB7 HSPBP1 HTATIP2 HTR3B HTRA1 HUS1B HYDIN IBTK ICE1 ICE2 ICMT ICOS ID1 ID3 IFFO2 IFI6 IFIH1 IFNA5 IFNAR1 IFNAR2 IFNAR2-IL10RB IFNB1 IFNGR2 IFNL1 IFNL2 IFNL3 IFNL4 IFNLR1 IFRD1 IFT52 IFTAP IGF1R IGF2R IGFL2 IGFL3 IGFLR1 IGSF9B IKBIP IKZF1 IKZF5 IL10RB IL11 IL16 IL1RAP IL4I1 IL5RA IMP4 INAFM1 ING3 INHA INPP5B INPP5E INSIG2 INSYN2B INTS11 INTS7 IPMK IPO5 IQSEC3 IRAK4 IRF2BP1 IRF3 IRF4 IRF6 IRGQ IRS1 ISCU ISG15 ISG20 ISOC2 ITFG1 ITGA1 ITGAV ITIH5 ITK ITPKC ITPR1 ITPRIP ITSN1 IZUMO1 JAK1 JAKMIP1 JAKMIP2 JAKMIP3 JAM2 JPH2 JUN KANSL1L KASH5 KAZN KBTBD3 KBTBD8 KCNA6 KCNA7 KCNAB2 KCNC3 KCNE1 KCNJ1 KCNJ14 KCNJ15 KCNJ5 KCNK6 KCNK9 KCNMB3 KCNMB4 KDELR1 KDM1A KDM1B KDM4C KDM6A KHDC1 KIAA0319L KIAA0930 KIAA2013 KIF13A KIF17 KIF18A KIN KIR2DL1 KIR2DL3 KIR2DL4 KIR2DS4 KIR3DL1 KIR3DL2 KIR3DL3 KIRREL2 KIZ KLC3 KLF7 KLF9 KLHDC7A KLHL17 KLHL21 KLHL9 KLK1 KLRC1 KLRC2 KLRC4 KLRD1 KLRK1 KMT2B KMT5C KNCN KPTN KRABD5 KRR1 KRT5 KRT6A KRT73 KRT74 KYAT3 KYNU L3MBTL1 LAIR1 LAIR2 LAMB3 LANCL2 LAPTM5 LARS1 LAS1L LCA5L LCLAT1 LCORL LDAH LDLRAP1 LENG1 LENG8 LEUTX LGALS13 LGALS14 LGALS16 LGALS4 LGALS8 LGI4 LHB LIG1 LIG3 LIG4 LILRA1 LILRA2 LILRA4 LILRA5 LILRA6 LILRB1 LILRB2 LILRB3 LILRB4 LILRB5 LIM2 LIMCH1 LIMS1 LIN37 LIN7B LIPE LMAN1 LMBRD1 LNPK LOC124903372 LONRF1 LPGAT1 LRBA LRFN1 LRIG1 LRP3 LRP6 LRRC37A3 LRRC47 LRRC8B LRRC8C LRRC8D LRRK2 LSM10 LSM14B LSM5 LSM8 LSMEM1 LSR LTBP4 LTN1 LUC7L3 LUZP1 LXN MAB21L2 MACF1 MACIR MACO1 MAD2L2 MAGED1 MAGED4 MAGEH1 MAGOHB MALL MAMDC2 MAN1A1 MAN1C1 MANEAL MAP3K10 MAP3K4 MAP3K6 MAP3K7CL MAP4K1 MAP7D1 MAP9 MARCHF1 MARCKSL1 MARCO MARK4 MAT2B MATN1 MBNL2 MBOAT1 MBOAT7 MBTD1 MBTPS2 MCM3 MCM5 MCMBP MCTP1 MCTP2 MCTS2 MCUB MEAF6 MECR MED10 MED13L MED18 MED25 MED29 MED30 MED7 MEF2C MEGF6 MEGF8 MEGF9 MEIS3 MESD METTL15 METTL18 METTL22 MFAP3 MFF MFGE8 MFN1 MFN2 MFSD1 MGAM MIA MICA MICOS10 MIIP MIS18A MISO1 MKI67 MKNK1 MKS1 MME MMEL1 MMP21 MMRN1 MMS22L MMUT MNMIP1 MOB3C MOCS2 MORC3 MORC4 MORN1 MOSPD2 MPO MROH1 MROH7 MRPL19 MRPL20 MRPL22 MRPL36 MRPL39 MRPL46 MRPL47 MRPS11 MRPS12 MRPS15 MRPS2 MRPS28 MRPS33 MRPS5 MRPS6 MRPS9 MRS2 MRTO4 MSANTD4 MTAP MTF1 MTFR1L MTG2 MTHFR MTLN MTOR MTPN MTRF1L MTRR MUC19 MUL1 MX1 MX2 MYBL2 MYBPC1 MYBPC2 MYCBP MYH10 MYH14 MYH15 MYNN MYO10 MYO16 MYO5A MYOM2 MYPOP MYSM1 MZT2A MZT2B NAPA NAPB NAPSA NAT14 NAV2 NBAS NBDY NBN NBPF3 NCAM1 NCAPG NCCRP1 NCDN NCEH1 NCKAP1 NCOA7 NCR1 NDUFA3 NDUFA9 NDUFAF4 NDUFB5 NDUFS1 NDUFS5 NDUFS6 NECTIN2 NELFCD NFE2L2 NFKBIB NFKBID NGLY1 NHLRC3 NHSL3 NID1 NID2 NIPAL3 NIPSNAP3A NKAIN1 NKG7 NKIRAS1 NKPD1 NLRP1 NLRP2 NLRP7 NME1 NME1-NME2 NME2 NNMT NNT NOC2L NOL9 NOMO1 NOP53 NOPCHAP1 NOSIP NOSTRIN NOTCH1 NPAS1 NPHP1 NPHP3 NPHP4 NPIPA2 NPIPA8 NPIPA9 NPIPB11 NPIPB12 NR1D2 NR1H2 NR3C2 NR4A2 NRG1 NRIP1 NRP2 NSDHL NSL1 NSMCE4A NSUN2 NSUN3 NSUN4 NSUN6 NT5DC1 NT5DC3 NTF4 NTN5 NUCB1 NUDCD1 NUDCD2 NUMBL NUP35 NUP37 NUP50 NUP62 NUTM2B NUTM2D NXT1 OBSL1 OCLN ODAD1 OGFRL1 OLFM1 OLIG1 OMA1 OPA1 OPA3 OR10C1 OR11A1 OR52B2 OR52B6 OR52K1 OR52K2 OR52N4 OR52W1 OR56B1 OSCAR OSER1 OTUD3 OTULIN OTULINL OXSM OXTR PACC1 PACRGL PADI2 PADI4 PAF1 PAFAH1B3 PAK4 PAM PANK3 PANK4 PAQR7 PARG PARP11 PARP8 PARPBP PAXBP1 PAXIP1 PBDC1 PCARE PCMTD1 PCNX4 PDCD10 PDCD4 PDCL PDE3B PDE4B PDE6H PDE8A PDE9A PDK4 PDLIM1 PDLIM5 PDRG1 PDXDC1 PDZD8 PDZK1IP1 PEBP1 PEF1 PER3 PEX10 PEX14 PFKP PGBD4 PGLYRP1 PHACTR1 PHACTR4 PHC2 PHEX PHF13 PHF14 PHF21B PHKB PHLDB2 PHLDB3 PIGP PIH1D1 PIK3C3 PIK3CA PIK3R5 PIKFYVE PINK1 PINLYP PITRM1 PJVK PKIG PKN2 PLA2G12A PLA2G2C PLA2G2D PLA2G4C PLAC8L1 PLAUR PLBD1 PLBD2 PLCG1 PLCH1 PLCH2 PLCXD2 PLD3 PLEKHA1 PLEKHA3 PLEKHA4 PLEKHB2 PLEKHG2 PLEKHG5 PLEKHN1 PLEKHS1 PLN PLOD1 PLRG1 PLSCR1 PLXDC2 PLXNA2 PMEPA1 PMPCA PNISR PNKP PNMA3 PNMA6A PNMA8B PNO1 PNRC2 POGLUT2 POLA1 POLD1 POLR1G POLR1H POLR3G POM121 POT1 POU2F2 POU3F1 POU5F2 PPFIA3 PPFIBP2 PPIAL4G PPM1A PPM1H PPM1N PPP1R11 PPP1R12A PPP1R12C PPP1R13L PPP1R15A PPP1R16B PPP1R26 PPP1R37 PPP1R3D PPP2R2B PPP2R2D PPP2R5A PPP2R5E PPP5C PPP6R1 PRDM15 PRDM2 PRDM4 PRDM8 PRELID2 PRELID3B PRKAB1 PRKCB PRKCG PRKCZ PRKD2 PRKRA PRMT1 PRMT3 PROS1 PROSER1 PROSER3 PRPF31 PRPSAP2 PRR12 PRR4 PRRC1 PRRG2 PRSS23 PRSS37 PRX PRXL2B PSENEN PSMA7 PSMB2 PSMC2 PSMC4 PSMD10 PSMD11 PSMD6 PSMD7 PSMD8 PSMG1 PSTK PTAR1 PTGDR PTGER2 PTGIR PTH2 PTK2B PTOV1 PTP4A2 PTPN18 PTPRC PTPRE PTPRH PTPRU PUDP PUM1 PUS7L PUSL1 PWP1 PYGB PYROXD2 QKI QPCTL QSOX2 QTRT2 R3HCC1L R3HDML RAB21 RAB22A RAB27A RAB28 RAB3IP RAB4B RABAC1 RABL2A RAD18 RAD23B RAE1 RAG1 RAG2 RAI2 RALGAPA1 RALGAPB RALGDS RAMAC RANBP2 RAP2A RARRES1 RARS1 RASA1 RASGEF1B RASGRP4 RASIP1 RAVER2 RB1CC1 RBBP4 RBFOX3 RBM11 RBM19 RBM27 RBM38 RBM41 RBM42 RBM45 RBM7 RBMXL1 RCAN1 RCC1 RCC2 RCN3 RCOR3 RDH13 RELB RER1 RERE REXO2 RFC5 RFFL RFXAP RGPD3 RGPD5 RHBDD1 RHBDL2 RHD RIC3 RIC8B RINL RIOX2 RIPK2 RIPK4 RIPPLY1 RLIM RNASEH1 RNF11 RNF113B RNF128 RNF144B RNF146 RNF152 RNF19B RNF217 RNF6 RNFT2 ROCK1 RORA RPE RPIA RPL13A RPL15 RPL18 RPL22 RPL22L1 RPL28 RPP21 RPS11 RPS12 RPS15A RPS16 RPS19 RPS7 RPS9 RPSA RRAGC RRAS RSL24D1 RSPH1 RSPH6A RSRC1 RSRP1 RTF2 RTN1 RTN2 RTRAF RUMY1 RUNDC3B RUNX1 RUNX3 RUVBL2 RWDD2B RXRA RYR1 S100PBP SAAL1 SACK1D SACK1E SACK1G SAE1 SAMD4B SAMD9 SAMD9L SAMSN1 SAMTOR SAP30L SARS2 SART3 SATL1 SAXO3 SAYSD1 SCAF1 SCAF4 SCGB1C1 SCIN SCNN1D SCYL2 SDC3 SDCCAG8 SDF4 SDHAF3 SDHAF4 SDS SDSL SEC16A SEC23IP SEC24B SELE SELENON SELENOV SELENOW SELL SELP SEMA3C SEPTIN10 SERGEF SERINC1 SERINC2 SERINC3 SERPINB10 SERPINB8 SERPINI1 SERTAD1 SERTAD3 SESN2 SETD4 SETMAR SF3A3 SFPQ SFR1 SFXN1 SFXN5 SGK2 SGMS1 SGPP2 SH2D5 SH3RF3 SH3TC2 SH3YL1 SHANK1 SHISA2 SHISA7 SHKBP1 SHOC2 SHTN1 SIGLEC10 SIGLEC11 SIGLEC12 SIGLEC16 SIGLEC7 SIGLEC9 SIGLECL1 SIRT2 SKI SLC12A2 SLC13A4 SLC15A4 SLC17A7 SLC18B1 SLC19A2 SLC1A5 SLC22A1 SLC25A13 SLC25A26 SLC25A28 SLC25A3 SLC25A38 SLC25A40 SLC2A13 SLC2A9 SLC30A1 SLC33A1 SLC36A4 SLC37A1 SLC41A2 SLC44A1 SLC4A10 SLC4A3 SLC52A2 SLC5A10 SLC5A3 SLC66A1 SLC6A16 SLC8A2 SLC9A9 SLCO3A1 SLCO4C1 SLX1B SMAD5 SMAP1 SMARCAD1 SMC5 SMC6 SMCO3 SMIM1 SMIM11 SMIM12 SMPD4 SMPDL3A SMS SNAPC1 SNAPC4 SNCA SNIP1 SNRNP40 SNRNP70 SNRPA SNRPD2 SNX29 SOD1 SON SORBS1 SOWAHC SOX4 SP4 SPACA4 SPAG9 SPARC SPART SPC25 SPCS3 SPEN SPHK2 SPIC SPIN2A SPIN2B SPIN3 SPOCD1 SPOCK1 SPR SPRED3 SPRING1 SPTBN4 SRD5A1 SREK1IP1 SRGAP2B SRI SRM SRSF1 SRSF10 SRSF4 SRSF6 SS18L1 SSBP1 SSC5D SSTR4 ST3GAL4 ST8SIA4 STAB2 STARD5 STEAP3 STEAP4 STK11IP STK17B STK39 STK40 STPG1 STRAP STRN4 STS STX16 STX19 STX7 SUDS3 SULT1A4 SULT1C2 SULT1C4 SULT2B1 SUMF1 SUPT20H SUPT5H SURF6 SYBU SYCP2 SYMPK SYNC SYNE1 SYNE2 SYNGR4 SYNJ1 SYT5 SYT9 SYTL1 TACC2 TACSTD2 TAF12 TAF3 TAF4 TAL1 TAOK3 TARDBP TAS1R3 TAS2R3 TATDN3 TBC1D15 TBC1D17 TBC1D22A TBCEL TBL1XR1 TBPL1 TCERG1 TCL1A TCP1 TCP11L2 TDRD3 TEAD2 TEKT2 TENM2 TENT4A TERF1 TESC TEX30 TFAP2A TFAP2E TFCP2L1 TFF3 TFPT TGDS TGFB1 TGFBI TGFBRAP1 THAP2 THAP3 THBD THBS1 THNSL1 THOC3 THOC7 THRAP3 THRB THUMPD1 TIGAR TIGD2 TIMM50 TINAGL1 TJP2 TLNRD1 TLR3 TLR4 TM6SF1 TMA16 TMC4 TMCO4 TMEM108 TMEM119 TMEM132D TMEM143 TMEM144 TMEM147 TMEM150B TMEM160 TMEM161B TMEM168 TMEM18 TMEM190 TMEM192 TMEM198 TMEM200B TMEM222 TMEM233 TMEM238 TMEM243 TMEM250 TMEM263 TMEM268 TMEM35B TMEM38B TMEM50A TMEM50B TMEM51 TMEM54 TMEM64 TMEM86B TMEM91 TMPO TMPRSS11A TMPRSS3 TMTC4 TMX3 TNFRSF14 TNFRSF1B TNFRSF25 TNFRSF4 TNFRSF8 TNFRSF9 TNFSF13B TNFSF8 TNIK TNNI3 TNNT1 TOB1 TOGARAM2 TOM1 TOMM40 TOP1 TOP2B TOX2 TP73 TPD52 TPH1 TPH2 TPK1 TPMT TPRG1L TPX2 TRAF3IP3 TRAF5 TRAPPC12 TRAPPC3 TRAPPC6A TRAPPC9 TRIM21 TRIM22 TRIM26 TRIM27 TRIM35 TRIM39 TRIM39-RPP21 TRIM5 TRIM6 TRIM6-TRIM34 TRIM61 TRIM62 TRIM74 TRIO TRIQK TRMT11 TRNAU1AP TRNT1 TRPA1 TRPM4 TRUB1 TSEN34 TSKS TSLIG1 TSLIG2 TSLIG3C TSPAN14 TSPOAP1 TSPYL1 TSPYL4 TTC12 TTC17 TTC21B TTC3 TTC32 TTC39A TTC4 TTLL10 TTLL9 TTN TTPAL TTYH1 TUB TUBA3E TUBB1 TULP2 TWF1 TXNDC5 TYROBP U2AF1L4 U2AF2 UBASH3A UBE2E1 UBE2E2 UBE2J2 UBE2S UBIAD1 UBQLN2 UBR4 UBXN10 UFM1 UGGT2 UMODL1 UNC5CL UPRT URB1 UROS USF2 USP13 USP16 USP24 USP25 USP28 USP33 USP45 UTP11 UTP18 UTS2 UXS1 VAC14 VAMP3 VAPB VARS2 VASP VAV3 VEZF1 VMA22 VNN1 VNN2 VOPP1 VPS13C VPS13D VPS26C VPS41 VPS50 VRK3 VSIG10 VSTM1 VTI1A VWA1 VWF WAPL WASF2 WASHC1 WASHC2A WASHC2C WASHC3 WASL WBP11 WDR17 WDR49 WDR75 WDTC1 WFIKKN2 WFS1 WHAMM WRAP73 WSB2 WTAP XPNPEP1 XRCC1 XRN2 XYLT1 YARS1 YBX3 YES1 YIF1B YIPF5 YIPF7 YPEL5 YRDC YTHDC1 YTHDF2 YTHDF3 YY2 ZBP1 ZBTB14 ZBTB16 ZBTB17 ZBTB18 ZBTB20 ZBTB21 ZBTB32 ZBTB40 ZBTB48 ZBTB8A ZBTB8B ZC3H12A ZC3H15 ZC3H4 ZCCHC17 ZDHHC13 ZDHHC15 ZDHHC6 ZFAND1 ZFAT ZFC3H1 ZFP36 ZFP57 ZKSCAN8 ZMYM1 ZMYM4 ZMYM6 ZNF114 ZNF202 ZNF207 ZNF217 ZNF25 ZNF267 ZNF296 ZNF322 ZNF33A ZNF33B ZNF362 ZNF37A ZNF428 ZNF473 ZNF514 ZNF518B ZNF519 ZNF524 ZNF526 ZNF541 ZNF546 ZNF574 ZNF575 ZNF576 ZNF579 ZNF580 ZNF581 ZNF622 ZNF628 ZNF638 ZNF639 ZNF770 ZNF780A ZNF780B ZNF784 ZNF80 ZNF800 ZNF830 ZNF831 ZNF865 ZNG1A ZNG1B ZSCAN16 ZSCAN20 ZSCAN26 ZSCAN31 ZSCAN9 ZSWIM9 ZW10 ZZZ3

Column: 41065_2021_205_MOESM1_ESM.xlsx-mac_THP1mac_a2b-gene
Caption: Following a well-established method [**1**]  Additional file 1
Genes (1041): ABLIM1 ACADSB ACAP3 ACER2 ACOT11 ACOT7 ACOT9 ACSM3 ACTR5 ADAM12 ADAM21 ADAM28 ADAMDEC1 ADGRG2 ADPRS AGAP6 AGBL3 AGK AGMAT AGO1 AGO3 AGO4 AGPS AGRN AGTRAP AHDC1 AHI1 AIRIM AK2 AK4 AKAP1 AKAP17A AKAP19 AKAP3 AKAP7 AKIRIN1 AKR7A2 ALDH4A1 ALG6 ALKBH6 ALMS1 ALPL AMACR AMDHD1 AMPH ANGPTL3 ANGPTL7 ANKAR ANKIB1 ANKRD26 ANKRD36 ANKRD36B ANXA2 AP1G1 AP2B1 APEX2 APOOL APPL2 ARAP2 ARG1 ARHGEF10L ARHGEF19 ARHGEF26 ARHGEF9 ARID1A ARL17A ARL17B ARL4C ARSD ASB11 ASMTL ASNSD1 ASPHD2 ATAD3A ATAD3B ATE1 ATF2 ATF7IP ATG10 ATG4C ATP13A2 ATP5F1E ATP5MC3 ATP7A ATPAF1 ATRX AUNIP AURKAIP1 AVL9 B3GALT6 BBS5 BCCIP BCL2L14 BDP1 BET1L BMP8A BNIP3 BORA BRAF BRD3 BRD3OS BSDC1 BTBD1 BUB1 BUB3 C10orf88 C12orf75 C15orf40 C17orf75 C1QA C1QB C1QC C1orf122 C1orf159 C1orf167 C1orf174 C1orf216 CA5B CACNA1A CADM4 CALD1 CAMTA1 CAPZB CASP7 CASP9 CASZ1 CCDC102B CCDC117 CCDC170 CCDC186 CCDC22 CCDC28B CCDC38 CCDC66 CCND2 CCNL2 CD36 CD52 CD99 CDA CDC42 CDCA8 CDK11B CDKL5 CEBPG CENPC CENPS CENPS-CORT CEP104 CEP44 CEP85 CERS6 CHEK2 CHM CHMP4C CHPT1 CHRFAM7A CHST15 CIROZ CIT CKAP4 CKMT2 CLASP1 CLCN4 CLCN5 CLCN6 CLIC4 CLIP3 CLIP4 CLSPN CMPK1 CMTR2 COG5 COG7 COIL COL22A1 COL8A2 CORT COX16 COX7B CPEB1 CPED1 CPLANE2 CPT2 CPTP CRACR2A CREB3L2 CRIM1 CROCC CRY1 CSF2RA CSF3R CXCL17 CYREN CZIB DCDC2B DCLRE1A DDI2 DDOST DENND11 DFFA DFFB DHCR24 DHDDS DHRS3 DHRS7 DHRSX DHX32 DHX35 DHX36 DIAPH2 DIAPH3 DICER1 DIP2C DIS3 DLC1 DMAP1 DNAJC11 DNAJC16 DNAJC6 DNALI1 DOCK3 DOCK7 DPYSL3 DRAXIN DTD1 DVL1 DYRK1B DYRK4 DZANK1 E2F2 EBP ECE1 EDRF1 EEF1B2 EFCAB14 EFCAB7 EFHD2 EFL1 EFNB1 EHD3 EID2 EIF2B3 EIF2S3B EIF3E EIF3I EIF4G3 ELOA EMC1 EMC2 EMC4 ENO4 ENTPD1 EPB41 EPB41L2 EPHB2 EPHB6 EPS15 ERCC6L ERI2 ERI3 ERICH1 ESPN ESR1 ETHE1 EVA1B EXOC4 EXOSC10 EYA3 FAAH FAAP20 FABP3 FAHD2A FAM120C FAM13A FAM151A FAM156B FAM174B FAM204A FAM229A FAM24B FAM76A FAM81B FANCB FASTKD1 FASTKD2 FASTKD3 FBL FBXO21 FBXO25 FBXO38 FBXO42 FBXO44 FBXO6 FBXO8 FBXW8 FCN1 FERRY3 FEZ2 FGD1 FGD6 FGGY FGR FHIP2A FHL3 FITM2 FLNA FMN1 FNDC10 FNDC5 FOCAD FOXD2 FOXO4 FOXP3 FRA10AC1 FRMD5 FRMD6 FSD2 FTSJ1 FUCA1 FUNDC1 GALE GBP1 GBP2 GBP3 GCNA GDPD2 GEN1 GIN1 GJA9 GLRX5 GMEB1 GMPS GNB1 GNG2 GNL2 GNL3L GNPTAB GOLGA8H GOLGA8K GOLGA8O GOLGA8Q GOLGA8R GOLM2 GOT1 GPATCH3 GPHRA GPHRB GPN2 GPR153 GPR22 GPR3 GPRC5B GPRIN3 GREM1 GSPT2 GSTO1 GSTO2 GTF2H2 HACD4 HAL HDAC1 HDAC8 HDGFL3 HECTD3 HES2 HES4 HIBCH HIC2 HMGCL HMGN2 HMGN5 HNRNPR HOMER2 HP1BP3 HPGD HPS4 HS6ST1 HSCB HSPB7 HSPG2 HTRA1 ICE2 ICMT ID3 IFFO2 IFI6 IFNLR1 IKZF5 IL16 IL2RG IL3RA IMP4 ING3 INPP5B INSIG2 INTS11 IQCC IQCK IRGQ ISG15 ITGB3BP ITPRIP JAK1 JAKMIP2 JUN JUP KANTR KATNBL1 KAZN KCNAB1 KCNAB2 KCNIP4 KDF1 KDM1A KDM6A KHDRBS1 KIAA0319L KIAA2013 KICS2 KIF17 KIF1B KIF4A KLHL17 KLHL21 KLHL9 KLRK1 KNOP1 KPNA2 KPNA6 KRABD2 KRIT1 KYAT3 L3MBTL4 LANCL3 LAPTM5 LDAF1 LDLRAD2 LDLRAP1 LEKR1 LIG3 LIN28A LIPE LMBR1 LNPK LONRF1 LRFN3 LRP8 LRRC37A LRRC37A2 LRRC47 LRRC8B LRRC8C LRRC8D LRRD1 LSM10 LSM5 LTA4H LUZP1 LYPLA2 MACF1 MACIR MACO1 MAD2L2 MAGED1 MAGOH MAGOHB MAGT1 MAN1C1 MANEAL MAOA MAP3K15 MAP3K6 MAP7D1 MARCKSL1 MASP2 MBTPS2 MCMBP MCTP1 MEAF6 MECR MED12 MED13L MED18 MED23 MEGF6 MEGF8 METAP2 MFN2 MGAM MIB2 MICOS10 MIIP MISO1 MITF MKNK1 MME MMEL1 MNMIP1 MOB3C MORN1 MOSPD2 MPP7 MROH7 MRPL20 MRPL3 MRPS15 MRPS2 MRPS28 MRPS33 MRTFB MRTO4 MSI2 MSN MTERF2 MTF1 MTFR1L MTHFR MTLN MTOR MTRR MUL1 MUTYH MXRA8 MYADM MYCBP MYH10 MYO1F MYOM2 MYRIP MYSM1 MZT1 MZT2B NAIP NBPF3 NCDN NDEL1 NDUFA9 NDUFB2 NDUFS1 NDUFS5 NEK11 NFE2L2 NHSL2 NHSL3 NID2 NIPAL3 NLE1 NLGN3 NLRP1 NLRP12 NOC2L NOL11 NOL9 NONO NOSTRIN NPHP3 NPHP4 NPIPA7 NPIPA8 NPIPA9 NPPA NRDC NSF NSUN2 NSUN4 NUDC OGT OMA1 OPA1 OPHN1 OR1L4 ORMDL1 OSBPL9 OSCAR OSCP1 OSER1 OSGEPL1 OTUD3 P2RY1 P2RY8 PACRGL PADI2 PAFAH1B3 PAFAH2 PAM PANK3 PANK4 PAQR7 PARG PARP11 PARS2 PATJ PCNX4 PDCL PDE4B PDE6C PDE8A PDHA1 PDIK1L PDK3 PDPN PDXDC1 PDZD8 PEBP1 PEF1 PEPD PER3 PEX10 PEX12 PEX14 PGAM4 PGD PGK1 PGM1 PGM5 PHACTR4 PHC2 PHF13 PHF8 PHKA1 PHKA2 PHLDB3 PHLPP2 PIBF1 PIGA PIGV PIK3C3 PIK3R5 PIN4 PINK1 PINLYP PIR PITHD1 PITPNC1 PJA1 PLAUR PLBD1 PLCXD1 PLEKHA1 PLGLB1 PLGLB2 PLOD1 PLP2 PLPP3 PLXDC2 PMEPA1 PMS1 PNRC2 POLA1 POLR3B POLR3F PORCN POU3F1 PPIP5K2 PPM1A PPP1R26 PPP1R3F PPP1R8 PPP2R2D PRB2 PRDM2 PRDM4 PRDX4 PRELID3B PRICKLE3 PRKAB1 PRKCZ PRKX PRR4 PRRG1 PRSS37 PRXL2B PSMB2 PSMD11 PSTK PTP4A2 PTPN18 PTPN4 PTPRM PTPRU PTX3 PUDP PUM1 PUSL1 PWP1 R3HCC1L R3HDM1 RAB42 RABL2B RAD51AP1 RAD51D RAE1 RALGAPB RAMAC RANBP2 RAP1GAP RASGEF1B RASGRF2 RASGRP1 RAVER2 RBBP4 RBBP9 RBFOX3 RBM19 RBM38 RBMXL1 RCAN3 RCC1 RCC2 REPS2 RER1 RERE RETREG1 RFC5 RFFL RGPD1 RGPD2 RGPD5 RGPD6 RGS6 RHBDL2 RHCE RHD RIC8B RIPK2 RNF11 RNF146 RNF19B RNF207 RNF220 RNF223 RNF32 RNFT2 RORA RPA2 RPL11 RPL22 RPL26 RPS12 RPS15A RPS17 RPS23 RPS4X RPSA RRAGC RSRP1 RTL5 RTRAF RUMY1 RUMY4 RUNX3 RXRA S100PBP SAAL1 SACK1D SAMD11 SARDH SATL1 SCAPER SCML1 SCNN1D SCP2 SCPEP1 SDC3 SDF4 SDHAF1 SDHB SEC23B SEC23IP SEC24B SELENON SEMA3C SEPTIN10 SERF1A SERF1B SERGEF SERINC2 SERPINB8 SESN2 SF3A3 SFPQ SGIP1 SGMS1 SH3BGRL SH3BGRL3 SH3RF3 SHFL SHTN1 SIPA1L1 SKI SKIC3 SLC12A6 SLC18A2 SLC18B1 SLC24A3 SLC25A13 SLC25A28 SLC25A38 SLC25A6 SLC2A12 SLC33A1 SLC35E2B SLC40A1 SLC66A1 SLC9A1 SLCO3A1 SLFN11 SLFN12 SLFN12L SLFN13 SLFN5 SMARCAD1 SMC6 SMIM1 SMIM12 SMIM26 SMN1 SMN2 SMPD4 SMS SNCA SNIP1 SNRNP40 SNRPF SNX11 SNX12 SNX16 SNX29 SORD SOWAHC SPC25 SPEN SPIN4 SPINK1 SPINK9 SPOCD1 SPRED1 SRGAP2B SRM SRPX2 SRRD SRRM1 SRRM5 SRSF10 SRSF4 SSBP1 SSBP2 SSBP3 SSU72 STARD5 STARD8 STIL STK39 STK40 STMN1 STPG1 STS STX12 STX16 STX7 SUCNR1 SUDS3 SYCP3 SYF2 SYNC SYNJ2BP SYP SYTL1 SYTL4 TAB3 TACC2 TACSTD2 TAF1 TAF12 TAF9B TANC2 TAOK3 TARDBP TAS1R3 TASL TBC1D25 TBCEL TBCK TBL1X TBPL1 TCAF1 TCERG1 TCP11L2 TDRD3 TESC TEX38 TFCP2L1 TFG TFIP11 THAP3 THAP8 THEMIS2 THOC3 THRAP3 THUMPD1 TIGAR TIGD2 TIMM23B TJP2 TKTL1 TM2D1 TM6SF1 TMCO4 TMEM177 TMEM200B TMEM222 TMEM234 TMEM236 TMEM263 TMEM35B TMEM39B TMEM50A TMEM51 TMEM52 TMEM54 TMX1 TMX3 TNFRSF14 TNFRSF18 TNFRSF1B TNFRSF4 TNFRSF9 TP73 TPD52 TPRG1L TPST2 TRAPPC3 TRAPPC9 TRIM62 TRIO TRNAU1AP TRNP1 TSLIG1 TSLIG3B TSPYL2 TSR2 TSSK3 TTC12 TTC28 TTC39A TTC4 TUBB1 TXLNA UBE2J2 UBIAD1 UBR4 UBXN11 ULK4 UROD UROS USP1 USP24 USP28 USP44 USP48 UTP11 UTS2 VAC14 VAMP3 VAMP7 VAPB VAV2 VCF2 VEPH1 VEZT VMA22 VNN1 VNN2 VPS13D VPS35L VPS41 VSIG10 VSIG4 VWA1 VWF WASF2 WASHC2A WDR11 WDR5 WDR62 WDTC1 WHAMM WNT4 WRAP73 WSB2 WWC3 XBP1 XKR8 XPOT XRCC1 XYLT1 YARS1 YBX3 YIPF6 YME1L1 YPEL5 YRDC YTHDC1 YTHDF2 ZBED1 ZBTB17 ZBTB40 ZBTB48 ZBTB8A ZC3H12A ZCCHC17 ZCCHC9 ZDHHC18 ZFAND1 ZMYM1 ZMYM3 ZMYM4 ZMYM6 ZMYND11 ZNF182 ZNF207 ZNF23 ZNF362 ZNF428 ZNF436 ZNF575 ZNF576 ZNF593 ZNF593OS ZNF596 ZNF622 ZNF630 ZNF81 ZNF830 ZNG1C ZNG1E ZRANB3 ZSCAN20 ZW10 ZXDA

Column: 41065_2021_205_MOESM1_ESM.xlsx-mac_THP1mac_b2a-gene
Caption: Following a well-established method [**1**]  Additional file 1
Genes (882): ABCC4 ABCD3 ABHD12 ACO1 ACSL3 ACSL5 ACTL6A ACTR3B ACVR1 ACVR2A ADAMTS15 ADAMTS17 ADAT1 ADCK1 ADCY1 ADCY8 ADGRA3 ADH5 ADH6 ADI1 ADSS2 AGFG1 AGL AGPAT4 AGTPBP1 AIG1 AIMP1 AKAP13 AKT3 AKTIP ALDH1A2 ALDH7A1 ALDH9A1 ALG14 AMACR AMOTL1 ANGEL2 ANGPTL1 ANKRD42 ANO6 ANXA5 AP5M1 APOL6 APTX ARGLU1 ARHGAP15 ARHGAP21 ARHGAP32 ARL8B ARMC3 ASB7 ASF1A ATF7IP ATM ATP10A ATP10B ATP1B1 ATP2B1 ATP6V1D ATXN10 AVL9 AZI2 B3GALNT1 B3GALT2 BACE2 BAG2 BATF3 BBS10 BBS9 BBX BCAT1 BCL2L13 BCR BDH2 BET1 BHLHE22 BICD1 BID BIRC3 BKGD BLOC1S5 BLOC1S6 BOLL BPNT1 BRD7 BTBD8 BTG1 BTG3 C11orf65 C1orf115 C1orf146 C1orf226 C1orf53 C2CD5 C2orf69 C5orf34 CAAP1 CACNB2 CACYBP CAPRIN2 CARNMT1 CASS4 CATSPERE CCDC144A CCDC150 CCDC152 CCDC6 CCDC7 CCDC73 CCDC81 CCDC90B CCDC91 CCL20 CCNA1 CCNB1IP1 CCNG1 CCNH CCNY CCPG1 CCT2 CD14 CDC14A CDC50A CDC7 CDC73 CDKAL1 CELF2 CELF4 CEMIP2 CENPE CENPF CENPL CEP120 CEP128 CEP162 CEP170 CEP295 CEP78 CERKL CHD1 CHML CHMP2A CHPF CHRM3 CISD1 CLDND1 CLSTN2 CLYBL CMAS CMC1 CMSS1 CNOT8 CNR1 COCH COG6 COL4A3 COL4A4 COMMD10 COP1 COPS2 COX7A2 CPOX CREG1 CREM CSNK1G3 CTSO CWC15 CWC27 CYB5R4 CYP2R1 DAAM1 DARS2 DBT DCAF13 DCBLD1 DCBLD2 DCDC2 DCLK2 DCTD DCUN1D5 DDHD1 DDIT4L DDX10 DDX11 DEFB124 DENND1B DENND5B DGCR6 DIAPH1 DNAAF4 DNAH14 DNAJA2 DNAJC1 DNAJC3 DND1 DNM1L DNM3 DOCK4 DPH5 DPH6 DPP4 DPYD DST DTNA ECHDC1 EDEM1 EDNRA EEA1 EEF1E1 EEIG2 EHBP1 EIF3M EIF4E EIPR1 EMCN EML5 ENOX2 ENTHD1 ENTPD6 EPB41L4A EPC2 EPRS1 EPS8 ERGIC2 ERO1B ERP44 ETNK1 EXO1 EXOC5 EXTL2 F3 FAM135B FAM209A FAM20B FANCM FAR2 FARP1 FAT1 FAXDC2 FBXO15 FER FERMT2 FEZ2 FGF2 FH FHIT FHL2 FHOD3 FILIP1 FILIP1L FKBP3 FKBP9 FLRT2 FLVCR1 FMO4 FOXP2 FRMD3 FRRS1 FRS2 FTCDNL1 FTO FUT8 G2E3 GABARAPL2 GALC GALK2 GALNT10 GALNT4 GAN GAREM1 GARIN2 GATB GCA GCNT7 GDAP2 GEMIN2 GEMIN5 GFM1 GGACT GINS1 GJB7 GLCCI1 GLDC GLIPR1 GLIS3 GLMN GLRX2 GNPNAT1 GNRHR GOLGA6L7 GOPC GPA33 GPATCH2 GPHN GPR137B GPR65 GRAMD2B GREB1L GRIN3A GSK3B GTF2E1 GTF3C3 GTPBP10 GYPC GZF1 H2AC11 H2BC11 H2BC12 H3-7 HARS1 HARS2 HAVCR1 HAVCR2 HDAC9 HEATR1 HECTD2 HENMT1 HEPHL1 HERC2 HERPUD2 HGSNAT HIF1A HIKESHI HM13 HMGCS1 HMGN3 HMMR HNMT HNRNPK HS1BP3 HSD17B12 HSPA4L IARS2 IBTK ICA1 ID1 IDNK IFIH1 IFRD1 IFT74 IFT80 IGFBP3 IK INHA INPP4B INTU INVS IPCEF1 IPMK IPO5 IPO8 IRAK1BP1 IRS2 IRX3 ITFG1 ITGA1 ITGA2 ITGA4 ITGAV ITGB1 IVNS1ABP KARS1 KAT2B KBTBD2 KCNIP4 KCNQ3 KCNV2 KDM4C KIAA0040 KIAA0586 KIAA0930 KIAA1328 KIAA1586 KIF20B KLHL20 KLHL25 KLHL28 KLHL29 KLHL42 KMO KPNA4 KRR1 L3MBTL4 LARS1 LDAH LDB2 LGALS8 LGR4 LIN7C LINS1 LMAN1 LMOD2 LOX LPCAT2 LRBA LRIG1 LRRC19 LRRC28 LRRC37A3 LRRC39 LRRC58 LYPLAL1 LYSMD4 MAF MAN1A2 MAN2A1 MANSC4 MAP3K21 MAP3K4 MARS2 MAT2B MBD5 MCC MCM5 MCM9 MCTS2 MDFIC ME3 MED17 MED7 MEF2A METTL13 METTL2A MFF MFSD1 MGST3 MIA2 MIB1 MICAL3 MIER2 MIS18BP1 MLLT10 MMADHC MMP1 MMP13 MMP2 MNS1 MOB3B MOB4 MOCS2 MPRIP MRAP2 MRPL22 MRPL47 MRPS14 MRPS35 MSANTD3 MSL3 MSR1 MSRB2 MTARC1 MTARC2 MTMR7 MTUS1 MTUS2 MYO10 MYO6 MZF1 NAA35 NAPB NAT1 NCK1 NCK2 NDFIP2 NDUFA2 NDUFB4 NDUFB5 NDUFB6 NDUFS4 NEK10 NEK7 NETO2 NIBAN1 NID1 NIPA1 NIPA2 NLRP3 NMD3 NME7 NMI NMRK1 NMT2 NOS1AP NR4A3 NRCAM NRG1 NRSN1 NSL1 NT5C3A NT5E NTM NTNG1 NUDCD2 NUDT6 NUP50 NUS1 NXT1 OBI1 OBSL1 ODR4 OGFRL1 OLFML1 OPN3 OPRM1 OR2B11 OR5K2 ORC4 ORC6 OSBPL8 OSTF1 OTX1 OVCH1 OXR1 P3H2 PAIP1 PALS1 PANK1 PANX1 PAPSS1 PARP8 PARVG PCCB PCDHB2 PCDHB5 PCDHGA10 PCDHGA11 PCDHGA12 PCDHGB6 PCDHGC3 PCF11 PCGF5 PCNX2 PCSK5 PCSK6 PDE3B PDE5A PDGFRL PELO PEX26 PEX5L PGGT1B PHAX PHF3 PHIP PHKB PIBF1 PIERCE2 PIGB PIGBOS1 PIGC PIP4K2A PLA2G4A PLAA PLCL1 PLEKHG7 PLGRKT PMFBP1 PNN PNPLA8 PNPT1 POC1B POGK POGLUT3 POLR2M POU2F1 PP2D1 PPFIBP1 PPFIBP2 PPHLN1 PPIC PPM1L PPP2CB PPP2R5E PRAME PRDX6 PREP PRG4 PRICKLE1 PRIM2 PRMT9 PRPF39 PRR16 PRR5 PRRC2C PRSS23 PRUNE2 PSAT1 PSD3 PSIP1 PTBP2 PTP4A1 PTPN14 PTPN21 PTPRG PTPRK PUM3 PYGB QNG1 QTMAN RAB23 RAB27A RAB28 RAB39A RAB3GAP2 RAB5A RABGAP1L RABL3 RADX RALGPS2 RARRES1 RASA1 RASAL2 RASD2 RB1CC1 RBBP8 RBFOX2 RBL2 RBM27 RBM43 RC3H1 RCN1 RCOR3 RCSD1 RDH10 REP15 RESF1 RET RFC3 RFTN2 RFX3 RFX7 RFXAP RGMB RGS1 RGS13 RGS2 RHBDD1 RIGI RIOK2 RMI1 RNASEH1 RND3 RNF122 RNF128 RNF144B RNF146 RNF2 RNF20 RNF6 RNGTT RO60 RP9 RPAP2 RPL7 RPP30 RRP15 RSPH4A RSRC1 RSU1 RTCA RTF2 RTL6 RWDD1 SACS SAP30L SASH1 SASS6 SATB1 SATB2 SCAF4 SCFD1 SCG2 SDCCAG8 SDK1 SEC11C SECISBP2L SELENOP SELENOS SEMA6A SENP6 SESTD1 SFT2D2 SGPP1 SGPP2 SH3BP5L SHCBP1 SHOX2 SINHCAF SLC10A7 SLC25A24 SLC25A26 SLC25A3 SLC25A32 SLC27A5 SLC30A1 SLC30A4 SLC30A7 SLC35A1 SLC35A3 SLC35F2 SLC35F3 SLC35G2 SLC39A8 SLC44A1 SLC71A1 SMARCA2 SMC4 SMIM8 SMYD3 SNAPC1 SNAPC3 SNRPA1 SNX19 SNX24 SOAT1 SOD1 SOX4 SPAG17 SPATA46 SPATA6L SPATA7 SPCS3 SPECC1 SPIDR SPOCK1 SQOR SRFBP1 SS18 STAC STAG1 STAU2 STK11IP STRN3 STX17 STXBP5 STYX SUCO SUPT20H SWT1 SYNM SYT9 SYTL2 TACR1 TADA1 TAF1D TAF7 TARS3 TATDN3 TBC1D23 TBC1D5 TBCK TBX18 TBX19 TDO2 TEAD1 TERF2IP TEX10 TEX9 TFAM THAP5 THBS1 THNSL1 THSD7A TIMP3 TLE1 TLE4 TLK2 TM2D3 TMCO1 TMCO6 TMEFF1 TMEM184C TMEM260 TMEM267 TMEM268 TMPO TMPRSS11D TMTC1 TMTC4 TNFSF15 TOGARAM1 TOPORS TOX2 TPGS2 TPR TPRG1 TRAF5 TRAPPC12 TRAPPC6B TRIM24 TRIM28 TRIM36 TRIM45 TRIM59 TRMT10A TRMT13 TRMT1L TSHR TSPAN11 TTC17 TTC23 TTC39B TTC5 TTC8 TTF2 TUBA8 TXNDC5 TYW5 TZMP1 UAP1 UBE2D1 UBE2M UBQLN1 UBXN2B UBXN8 UCHL5 UCK2 UGGT2 UHMK1 UMAD1 USP13 UXS1 VAMP4 VASH2 VAV3 VMA21 VN1R5 VPS13A VPS35 WARS2 WASL WDPCP WDR27 WDR3 WDR36 WDR55 WDR89 WWC2 WWOX WWP1 XPR1 YAF2 YARS2 YIPF5 YTHDC2 ZBTB18 ZBTB37 ZBTB45 ZC3H11B ZC3H14 ZCRB1 ZDHHC6 ZFAT ZFP64 ZFPM2 ZKSCAN3 ZKSCAN4 ZKSCAN8 ZMAT1 ZMAT2 ZNF124 ZNF184 ZNF277 ZNF280D ZNF287 ZNF292 ZNF385D ZNF451 ZNF496 ZNF624 ZNF644 ZNF669 ZNF672 ZNF692 ZNF697 ZNF804A ZNF92 ZSCAN16 ZSCAN26 ZSCAN31 ZSCAN9 ZUP1
